Paper: PMC4116514 (part 5 of 10)
Source: Rummagene, which extracts columns of genes from supplementary tables. Genes are given as human symbols even where the study used another organism, and not in the table's order.

Column: oncotarget-05-3697-s002.xlsx-PPIN_non-hubs-Gene_symbol_drug_target_gene; oncotarget-05-3697-s002.xlsx-PPIN_non-hubs-Gene_symbol_drug_target_gene_1
Caption: its substrate protein. In total, we collected 173,460 non-redundant phosphorylation sites in 18,610 proteins (**Supplementary Table S2**)
Genes (1104): AARS1, AARS2, AASS, ABAT, ABCB1, ABCB11, ABCC1, ABCC2, ABCC8, ABCC9, ABCD1, ABCG1, ACAA1, ACACB, ACAD8, ACADM, ACADS, ACADSB, ACAN, ACAT2, ACE, ACE2, ACHE, ACOX1, ACP3, ACSL1, ACSL3, ACSL4, ACSS2, ACVRL1, ACY1, ACY3, ADA, ADAM28, ADAM33, ADAMTS5, ADCY1, ADCY2, ADCY5, ADH1A, ADH1B, ADH4, ADH5, ADH7, ADK, ADORA1, ADORA2A, ADORA2B, ADORA3, ADRA1A, ADRA1B, ADRA1D, ADRA2A, ADRA2B, ADRA2C, ADRB1, ADRB3, ADSS1, ADSS2, AFG3L2, AGTR2, AGXT, AGXT2, AHCY, AK1, AKR1A1, AKR1B1, AKR1B10, AKR1C1, AKR1C2, AKR1C3, ALAS1, ALAS2, ALDH18A1, ALDH1A1, ALDH1A2, ALDH1A3, ALDH1B1, ALDH2, ALDH3A1, ALDH3A2, ALDH4A1, ALDH5A1, ALDH6A1, ALDH7A1, ALDH9A1, ALKBH2, ALOX5, ALPG, ALPP, AMBP, AMD1, AMHR2, AMN, AMY1A, AMY2A, ANG, ANPEP, AOC3, APAF1, APOH, APRT, AQP1, ARF4, ARG1, ARG2, ARL5A, ARPC1B, ARPC3, ARPC4, ARPC5, ART1, ASGR2, ASIC1, ASIC2, ASL, ASNS, ASPH, ASRGL1, ASS1, ATOX1, ATP2A1, ATP2C1, ATP5F1D, ATP6V1A, ATP6V1D, AVP, AVPR1A, AVPR1B, AVPR2, AZGP1, AZU1, B3GAT1, B4GALT1, B4GALT2, B4GALT3, BAAT, BBOX1, BCAT1, BCAT2, BCHE, BDKRB2, BGLAP, BHMT, BLVRA, BLVRB, BPI, BST1, C1QB, C1QC, C1R, C1S, C8G, CA1, CA11, CA12, CA14, CA2, CA4, CA8, CA9, CACNA1B, CACNA1D, CACNA1F, CACNA1G, CACNA1H, CACNA1I, CACNA1S, CACNA2D3, CACNB1, CACNB2, CACNB3, CACNB4, CALCR, CALY, CAMK4, CAMLG, CARS1, CARTPT, CAT, CBS, CCL8, CD1A, CD209, CD33, CD3D, CD3G, CD46, CD80, CD86, CDIPT, CDK15, CDK16, CDO1, CEACAM5, CELA1, CES1, CFB, CGA, CHM, CHRM1, CHRM2, CHRM3, CHRM4, CHRM5, CHRNA2, CHRNA3, CHRNA4, CHRNA5, CHRNA7, CHRNB2, CHRNB3, CHRNB4, CKM, CKMT1A, CKMT2, CLEC3B, CLK1, CLK3, CLPB, CLPP, CLPS, CLPX, CMA1, CMAS, CMPK1, CNR1, CNR2, COL3A1, COMP, COMT, COX4I1, COX5A, COX6A2, COX6C, COX7B, COX8A, COXFA4, COXFA4L2, CP, CPA1, CPOX, CPT1A, CRB2, CRH, CRYBB1, CRYZ, CSAD, CSF2RA, CSNK1G1, CSNK1G2, CSNK1G3, CTH, CTLA4, CTRB1, CTSH, CTSK, CUBN, CUL9, CUTA, CXCL1, CXCL12, CXCL9, CXCR1, CYB5A, CYB5R3, CYC1, CYGB, CYP11A1, CYP11B1, CYP17A1, CYP19A1, CYP2C18, CYP2C8, CYP2C9, CYP3A4, CYP3A5, CYP4A11, CYRIB, CYSLTR2, DAO, DAPK3, DAPP1, DARS1, DARS2, DBH, DCK, DCPS, DCTD, DCXR, DDAH1, DDAH2, DDC, DDR1, DDX6, DECR1, DEFA1, DGKA, DGKD, DGKG, DHCR7, DHFR, DHFR2, DHODH, DHPS, DHRS3, DHRS4, DLAT, DLD, DNPEP, DPP6, DRD1, DRD3, DRD4, DRD5, DSTN, DUT, DYRK1A, ECI1, ECI2, EDA, EDNRA, EDNRB, EGF, EGLN1, EGLN2, EHHADH, ENPEP, ENPP1, EPX, ERVW-1, ESD, ESRRG, F11, F13A1, F3, F5, F7, F9, FAAH, FADS1, FARS2, FARSA, FARSB, FBN2, FBP1, FCER1A, FCER1G, FCGR1A, FCGR2A, FCGR2C, FCGR3A, FCGR3B, FDPS, FDX1, FECH, FFAR1, FGB, FGF1, FGF4, FGFR4, FGG, FKBP1A, FLT3, FLT4, FNTB, FOLH1, FOLR3, FPR1, FSHR, FTCD, FUCA1, FXYD2, GAA, GABBR1, GABBR2, GABRA1, GABRA2, GABRA3, GABRA4, GABRA6, GABRB1, GABRB2, GABRB3, GABRD, GABRG1, GABRG2, GABRG3, GABRR1, GABRR2, GAD1, GAD2, GALK1, GALM, GALT, GAMT, GAPDHS, GART, GATM, GBA1, GCA, GCAT, GCGR, GCH1, GCK, GCLC, GCLM, GCSH, GET3, GFER, GFUS, GGCX, GGT1, GLA, GLDC, GLIPR2, GLO1, GLP1R, GLP2R, GLRA1, GLRA2, GLRB, GLRX, GLRX2, GLS, GLS2, GLTP, GLUD2, GLYAT, GM2A, GMDS, GMPS, GNAT1, GNG2, GNGT1, GNMT, GNPDA1, GNPTAB, GNRHR, GOT1, GP9, GPD1, GPHN, GPI, GPT, GPT2, GPX1, GPX2, GPX4, GPX7, GRIA2, GRIA3, GRIA4, GRID1, GRID2, GRIK1, GRIK2, GRIK3, GRIK4, GRIK5, GRIN2A, GRIN2C, GRIN3A, GRIN3B, GRK3, GRM1, GRM2, GRM3, GRM4, GRM5, GRM7, GRM8, GSR, GSS, GSTA1, GSTA2, GSTM1, GSTM2, GSTM3, GSTM4, GSTO1, GSTZ1, GUCA1A, GUK1, GUSB, HADH, HAGH, HAL, HARS1, HASPIN, HBB, HEXB, HGF, HHEX, HIBADH, HIBCH, HIF1AN, HINT1, HK1, HLA-DQA2, HLCS, HMGCR, HMOX1, HMOX2, HNF4G, HNMT, HPGDS, HPN, HRH2, HRH3, HRH4, HSD11B1, HSD11B2, HSD17B10, HSD17B11, HSD17B3, HSD17B4, HSD17B7, HSD17B8, HTR1A, HTR1B, HTR1D, HTR1E, HTR1F, HTR2B, HTR2C, HTR3A, HTR4, HTR6, HTR7, IARS1, IARS2, ICAM1, IDE, IDH1, IDH3A, IDH3B, IDH3G, IFNAR2, IFNB1, IFNG, IFNGR1, IFNGR2, IGF1, IGFBP7, IL12B, IL1B, IL2RA, IL3, IL5, IL6, IL6R, IMPA1, IMPA2, IMPDH1, INCENP, INHA, INS, ISYNA1, ITGA2B, ITGAL, ITPKA, ITPRID2, KARS1, KCNA1, KCND2, KCND3, KCNE1, KCNH2, KCNH7, KCNJ1, KCNJ11, KCNJ12, KCNJ3, KCNJ5, KCNJ6, KCNJ8, KCNK1, KCNK3, KCNK9, KCNMA1, KCNMB1, KCNN1, KCNN2, KCNN4, KCNQ2, KCNQ3, KDM5D, KIF11, KIF1A, KLK1, KLK6, KRT7, KYAT3, LARS1, LARS2, LCMT1, LCN2, LCT, LDHAL6A, LDHAL6B, LDHB, LDHC, LDLR, LGALS2, LGALS7, LHCGR, LIG1, LIG3, LIPF, LIPT1, LMAN1, LPA, LRAT, LRRCC1, LTA, LTA4H, LTF, LY96, MAN1B1, MAN2B1, MAN2C1, MAOA, MAOB, MAPKAPK3, MAT2A, MATN1, MC2R, MCCC1, MCCC2, MCFD2, MDH1, MDH2, ME2, MERTK, METAP1, METAP2, MGAM, MGST2, MGST3, MMAA, MMAB, MMP1, MMP10, MMP11, MMP12, MMP13, MMP15, MMP16, MMP17, MMP19, MMP20, MMP23B, MMP24, MMP25, MMP26, MMP3, MMP7, MMP8, MMUT, MPO, MPST, MRTFA, MS4A1, MS4A2, MSMO1, MTAP, MTHFD2, MTHFR, MTR, MTRR, MTTP, MUC2, MVK, MYH14, MYH7, MYL6B, NADSYN1, NAE1, NAGPA, NAGS, NARS1, NCOA5, NCOR2, NDE1, NDUFA1, NDUFA10, NDUFA12, NDUFA13, NDUFA5, NDUFA6, NDUFA7, NDUFA8, NDUFA9, NDUFAB1, NDUFB1, NDUFB10, NDUFB2, NDUFB3, NDUFB4, NDUFB6, NDUFB7, NDUFB8, NDUFB9, NDUFC2, NDUFS1, NDUFS2, NDUFS3, NDUFS4, NDUFS5, NDUFS6, NDUFS7, NDUFS8, NDUFV1, NDUFV2, NDUFV3, NEIL1, NEU1, NFE2L1, NFS1, NGB, NGF, NISCH, NMNAT1, NMT1, NMT2, NNMT, NNT, NOS2, NPPB, NPR3, NPTXR, NPY, NPY2R, NQO1, NQO2, NR0B1, NR1I3, NR3C2, NT5C2, NT5E, NTSR2, NUCB1, NUDT9, OAT, OAZ1, OAZ2, OAZ3, ODC1, OGDH, OGFOD1, OGFOD2, OPLAH, OPRD1, OPRK1, OPRL1, OPRM1, OTC, OXCT1, OXT, OXTR, P2RY12, P2RY2, P3H1, P4HA1, P4HA2, P4HTM, PADI4, PAEP, PAH, PAM, PANX1, PAPSS1, PARP2, PARP3, PARS2, PC, PCCA, PCCB, PCDH8, PCSK1, PCSK2, PCYT1A, PCYT1B, PDC, PDE10A, PDE1A, PDE1B, PDE2A, PDE3A, PDE3B, PDE4A, PDE4B, PDE4D, PDE5A, PDE6G, PDE6H, PDE8A, PDE8B, PDE9A, PDHA1, PDHA2, PDK2, PDK3, PDP1, PDXDC1, PDXK, PECR, PF4, PFKFB1, PFKFB4, PFKM, PGD, PGGT1B, PHGDH, PIGA, PIK3C3, PIK3CD, PIPOX, PISD, PKIA, PKLR, PLA2G15, PLA2G1B, PLA2G7, PLEKHA1, PLEKHA4, PLOD1, PLOD2, PLOD3, PMAIP1, PNLIP, PNLIPRP2, PNMT, PNPO, POLE, POLE2, POLE3, POLE4, POMC, POR, PPAT, PPCDC, PPIC, PPIF, PPIG, PPIH, PPP2R5C, PPP3R1, PPP3R2, PRCP, PRDX5, PRDX6, PREP, PRG2, PROC, PROCR, PROS1, PROZ, PRSS1, PRSS3, PSAT1, PSMB2, PTCRA, PTDSS1, PTGDR, PTGER1, PTGER2, PTGER3, PTGFR, PTGIR, PTGS1, PTGS2, PTH, PTPN4, PTPRE, PVR, PYCR1, PYCR2, PYGB, PYGL, QPRT, RAB9A, RABGGTA, RABGGTB, RAMP1, RAMP2, RAMP3, RBKS, RBP1, RBP3, RCVRN, RDH11, RDH12, RDH13, RDH5, REG1A, REN, RENBP, RFK, RFXANK, RHO, RIDA, RLBP1, RNASE1, RNASE2, RNASE3, ROCK2, RORB, RPIA, RPL10L, RPL19, RPL26L1, RPL37, RRM1, RRM2, RRM2B, RSL24D1, RTN4R, S100A11, S100A12, S100A13, S100A2, S100P, SAA1, SCARB1, SCN10A, SCN1A, SCN1B, SCN2A, SCN2B, SCN3A, SCN3B, SCN4A, SCN4B, SCNN1B, SCNN1D, SCNN1G, SDHB, SDHC, SDSL, SEC14L2, SEC14L4, SELE, SELP, SERPINB5, SERPINB6, SERPINC1, SERPIND1, SERPINE1, SFRP1, SFTPD, SGPL1, SHMT1, SI, SIGLEC7, SIGMAR1, SLC12A1, SLC12A2, SLC12A3, SLC12A4, SLC12A6, SLC16A1, SLC16A2, SLC16A3, SLC16A4, SLC16A5, SLC16A7, SLC16A8, SLC18A2, SLC19A2, SLC19A3, SLC1A1, SLC1A2, SLC1A3, SLC1A4, SLC1A5, SLC1A6, SLC1A7, SLC22A11, SLC22A4, SLC22A5, SLC22A6, SLC23A1, SLC25A10, SLC25A12, SLC25A13, SLC25A15, SLC25A18, SLC25A20, SLC25A22, SLC25A4, SLC29A1, SLC38A3, SLC3A1, SLC5A6, SLC6A2, SLC6A3, SLC6A4, SLC6A5, SLC6A8, SLC6A9, SLC7A1, SLC7A11, SLC7A8, SLC8A1, SLC9A1, SLC9A6, SLK, SMPD1, SMPD3, SMPD4, SMS, SNU13, SOAT1, SORD, SPR, SPTLC1, SPTLC2, SRPK2, SRR, SST, SSTR1, SSTR2, SSTR5, ST14, STK17B, STK26, STMN4, STS, SUCLA2, SUCLG1, SUCLG2, SULT1B1, SULT1E1, SULT2A1, SULT2B1, SUOX, SV2A, SYNC, SYT2, SYTL4, TACR1, TARS2, TAS1R2, TAT, TBXA2R, TCN1, TFPI, TGM3, TH, THBD, THNSL1, TLR7, TLR8, TNFSF13B, TNNC1, TNNC2, TNNI3, TPH1, TPO, TPSB2, TRAPPC1, TRAPPC2, TRAPPC3, TRAPPC4, TRAPPC5, TRAPPC6A, TRAPPC6B, TRDMT1, TREM1, TRPA1, TRPV1, TSPO, TST, TTK, TUBA8, TUBD1, TXNDC12, TXNRD1, TYMS, TYR, UAP1, UCK2, UGDH, UPRT, UQCR11, UQCRB, UQCRC1, UQCRC2, UQCRFS1, UQCRH, UQCRQ, UTP25, VAMP1, VCAM1, VDAC2, VDAC3, VKORC1L1, WARS1, XDH, YARS1, YARS2, YME1L1

Column: oncotarget-05-3697-s002.xlsx-3DPPIN_hubs-Gene_symbol_target_kinase_gene
Caption: its substrate protein. In total, we collected 173,460 non-redundant phosphorylation sites in 18,610 proteins (**Supplementary Table S2**)
Genes (68): ABL1, ABL2, ACVR1, AKT1, ARAF, AURKB, BRAF, BTK, CAMK2G, CASK, CDK2, CDK4, CDK6, CDK9, CSK, CSNK2A1, EGFR, EPHA2, ERBB2, FGFR1, FGFR2, FGFR3, FLT1, FLT4, FYN, GRK2, GSK3B, HCK, IGF1R, IKBKB, INSR, ITK, JAK2, JAK3, KDR, KIT, LCK, LYN, MAP2K1, MAPK1, MAPK14, MAPK3, MAPK8, MET, NTRK1, PDGFRA, PDGFRB, PDPK1, PLK1, PRKACA, PRKCA, PRKCB, PRKCD, PRKCI, PRKCQ, PTK2, PTK2B, RAF1, RET, ROCK1, RPS6KA1, SRC, SYK, TEK, TGFBR1, TNK2, TYK2, ZAP70

Column: oncotarget-05-3697-s002.xlsx-3DPPIN_hubs-Gene_symbol_drug_target_gene; oncotarget-05-3697-s002.xlsx-3DPPIN_hubs-Gene_symbol_drug_target_gene_1
Caption: its substrate protein. In total, we collected 173,460 non-redundant phosphorylation sites in 18,610 proteins (**Supplementary Table S2**)
Genes (162): ABL1, ABL2, ACTA1, ACTR2, ACTR3, ACVR1, AKT1, APAF1, APP, ARAF, ARF1, ARPC1B, ARPC4, AURKB, B2M, BCL2, BRAF, BTK, CASK, CASP1, CASP3, CCNA2, CCND1, CD247, CD3E, CDK1, CDK2, CDK4, CDK6, CDK9, CELA1, CREB1, CSK, CSNK2A1, CTNNB1, EGFR, ELANE, EPHA2, ERBB2, ESR1, ESR2, ESRRA, F10, F2, FGA, FGF1, FGF2, FGFR1, FGFR2, FGFR3, FKBP1A, FLT1, FLT4, FOS, FYN, GHR, GNB1, GRK2, GSK3B, HCK, HDAC3, HGF, HIF1A, HIF1AN, HRAS, HSP90AA1, IGF1R, IKBKB, IL2RG, INSR, IRS1, ITGAV, ITGB1, ITGB3, ITK, JAK2, JAK3, JUN, KDR, KIT, KRAS, LCK, LTA, LYN, MAP2K1, MAPK1, MAPK14, MAPK3, MAPK8, MAPK8IP1, MET, MMP14, MMP2, NCOA1, NCOA2, NFE2L1, NFKB1, NFKB2, NR0B1, NR0B2, NR1H2, NR1H3, NR3C1, NTRK1, PDGFRA, PDGFRB, PDPK1, PIK3R1, PIK3R2, PIK3R3, PLAT, PLAU, PLG, PLK1, PPARD, PPARG, PPP2CA, PPP3CA, PRKACA, PRKAR1A, PRKCA, PRKCB, PRKCI, PRKCQ, PSMA1, PSMA3, PSMA4, PSMA6, PSMA7, PSMB5, PTK2, PTK2B, PTPN1, PTPN4, PTPN6, PTPRE, RAC1, RAF1, RAP2A, RARA, RARB, RARG, RB1, RELA, RET, RHOA, ROCK1, RPS6KA1, RXRA, RXRB, RXRG, SHC1, SKP1, SRC, STAT5B, SYK, THRB, TLR4, TNK2, TYK2, VDR, ZAP70

Column: oncotarget-05-3697-s002.xlsx-3DPPIN_non-hubs-Gene_symbol_target_kinase_gene
Caption: its substrate protein. In total, we collected 173,460 non-redundant phosphorylation sites in 18,610 proteins (**Supplementary Table S2**)
Genes (33): ACVR1B, ACVRL1, AKT2, AURKA, CAMK2A, CAMK4, CDK5, CDK7, CDK8, CHEK1, CLK1, CLK3, CSF1R, CSNK1G2, DAPK1, DDR1, DMPK, EPHA7, EPHB4, FGFR4, IRAK4, MAPK9, MAPKAPK2, MAPKAPK3, MERTK, MTOR, NEK2, ROCK2, SGK1, SRPK2, TTK, WEE1, YES1

Column: oncotarget-05-3697-s002.xlsx-3DPPIN_non-hubs-Gene_symbol_drug_target_gene; oncotarget-05-3697-s002.xlsx-3DPPIN_non-hubs-Gene_symbol_drug_target_gene_1
Caption: its substrate protein. In total, we collected 173,460 non-redundant phosphorylation sites in 18,610 proteins (**Supplementary Table S2**)
Genes (293): A2M, ACADM, ACVR1B, ACVRL1, ADA, ADORA2A, AHR, AKT2, ANG, APEX1, APOH, AR, ARF6, ARPC2, ARPC3, ARPC5, ASGR2, ATOX1, AURKA, AXIN1, AZGP1, BLM, C1QA, C1QB, C1QC, C1R, C1S, CACNA1A, CACNA1C, CACNA1S, CAMK2A, CAMK4, CD1A, CD2, CD4, CD46, CD80, CD86, CDH5, CDK5, CDK5R1, CDK7, CDK8, CEACAM1, CFB, CFL1, CGA, CHM, CHRNA3, CHRNB4, CLK1, CLK3, CLPS, COL1A2, CRH, CRP, CRYBB1, CSF1R, CSF3R, CSNK1G2, CTLA4, CTSB, CTSD, CTSG, CTSK, CTSL, CUBN, CXCL12, CYTH2, DAPK1, DAPP1, DBNL, DDR1, DLD, DMPK, DPP4, DRD2, DSTN, EDA, EGF, EGLN1, EGLN2, EGLN3, EIF4E, ESRRG, F11, F3, F7, F9, FARSA, FARSB, FASN, FBN2, FCER1G, FGB, FGF4, FGFR4, FGG, FNTA, FNTB, FSHR, FTH1, FTL, GABBR1, GABBR2, GCH1, GLP1R, GNAT1, GNG2, GP1BA, GRIK2, GRIK4, GRIN1, GRIN2A, GRIN2B, GRIN3A, GSN, GSTM1, GSTM2, GSTM3, GSTO1, HBB, HDAC1, HDAC2, HDAC9, HEXB, HLA-A, HLA-B, HNF4A, HNF4G, HPRT1, HSP90AB1, HSPA8, HSPG2, ICAM1, IDE, IDH3A, IDH3G, IFNAR1, IFNAR2, IFNG, IFNGR1, IFNGR2, IGF1, IGF2R, IL12B, IL1B, IL2RA, IL6, IL6R, INCENP, INS, ITGA2B, ITGA4, ITGAL, ITGB2, KAT2B, KCND2, KCNH2, KCNJ3, KCNJ5, KCNJ6, KCNQ2, KCNQ3, KLK1, KRT8, LDLR, LPA, LRP1, LRP2, LTC4S, LY96, MAPKAPK2, MAPKAPK3, MERTK, MGST1, MMP1, MMP25, MMP3, MTOR, MTTP, NAE1, NGF, NID1, NME1, NOS1, NPPB, NPR3, NR1H4, NR1I2, NR1I3, NRP1, PAEP, PARP1, PBRM1, PDC, PDHA1, PDHB, PF4, PFN2, PGR, PIK3CA, PIK3CD, PIK3CG, PKIA, PLAUR, PLD1, PLEKHA1, PMS2, PNLIP, POLA1, POLA2, POLE3, PPARA, PPIA, PPIH, PPP1CA, PPP2CB, PPP2R1A, PPP2R5C, PPP3R1, PPP4C, PRLR, PROC, PROS1, PROZ, PRSS1, PRSS3, PSMA2, PSMA5, PSMB1, PSMB2, PSMB3, PSMB6, PSMB7, PTH, RAB6A, RAD51, RAMP1, RAMP2, RAMP3, REN, RNASE1, ROCK2, RORB, RRM1, RRM2, RRM2B, S100A1, S100A11, S100A13, S100A4, S100B, S100P, SERPINA1, SERPINB2, SERPINB6, SERPINC1, SERPIND1, SERPINE1, SGK1, SLC7A9, SNAP25, SNRPA, SNU13, SOD1, SRPK2, ST14, SULT1E1, SULT2B1, TAP1, TF, TFPI, THBD, THRA, TLR2, TNF, TNFRSF1B, TNFSF11, TNFSF13B, TNNC1, TNNI3, TRAPPC3, TRAPPC6A, TRPV1, TTK, UQCRC1, UQCRC2, VEGFA, VTN, VWF, XRCC4, YES1

Column: oncotarget-05-3697-s002.xlsx-ADPR-Symbol_527_adverse_drug_reaction-related_proteins
Caption: its substrate protein. In total, we collected 173,460 non-redundant phosphorylation sites in 18,610 proteins (**Supplementary Table S2**)
Genes (523): AANAT, ABAT, ABCB1, ABCB11, ABCC2, ABCG2, ABL1, ACADSB, ACE, ACE2, ACHE, ACO2, ADA, ADCY1, ADH4, ADK, ADRA1A, ADRA1B, ADRA1D, ADRA2A, ADRB1, ADRB2, ADRB3, ADSS2, AGT, AGTR1, AGTR2, AHCY, AHR, AIFM1, ALAS2, ALB, ALDH1A3, ALDH3A1, ALDH3B1, ALDH3B2, ALOX12, ALOX12B, ALOX15, ALOX15B, ALOX5, ALOXE3, ALPL, ANPEP, ANXA1, AOC1, APOB, APOE, APP, AQP2, AR, AREG, ARG1, ASS1, ATN1, ATP1A1, ATP1A2, ATP1A3, ATP1A4, ATP2A1, ATP2A2, ATP2A3, ATP2B1, ATP5F1D, AVEN, BCHE, BHMT, CA1, CA12, CA13, CA14, CA2, CA3, CA4, CA5A, CA6, CA7, CA8, CA9, CACNA1C, CACNA1D, CACNA1F, CACNA1G, CACNA1H, CACNA1I, CACNA1S, CACNA2D1, CACNA2D4, CACNB2, CACNG1, CALM1, CALML3, CALN1, CASP3, CBS, CCKAR, CCKBR, CELA1, CES1, CES2, CHRM1, CHRM2, CHRM3, CHRM4, CHRM5, CLDN5, COL1A1, COMT, COX7A1, CPN1, CPS1, CPT1A, CRABP1, CRAT, CRYAB, CSK, CTSB, CTSG, CTSL, CTTN, CYB5R3, CYP11A1, CYP11B1, CYP19A1, CYP1A1, CYP1A2, CYP21A2, CYP2A6, CYP2B6, CYP2C19, CYP2C8, CYP2C9, CYP2D6, CYP2E1, CYP2F1, CYP3A4, CYP3A5, CYP3A7, CYP7A1, DCK, DDC, DHFR, DPP6, DPYD, DRD1, DRD2, DRD3, DRD4, DRD5, EFNB2, EGF, EHHADH, ENPEP, EPHA1, EPHA6, EPHB1, EPHB4, ESR1, ESR2, ESRRA, ESRRB, ESRRG, FDPS, FGFR1, FGFR2, FGFR3, FGFR4, FKBP1A, FLT3, FYN, GAA, GABRA1, GABRA2, GABRA3, GABRA4, GABRA5, GABRA6, GABRB1, GABRB2, GABRB3, GABRD, GABRE, GABRG1, GABRG2, GABRG3, GABRP, GABRQ, GAK, GALE, GANC, GGT1, GLA, GLUD1, GOT1, GRIA1, GRIN1, GRIN2A, GRIN2B, GRIN2C, GRIN2D, GRIN3A, GRIN3B, GRINA, GSDME, GSK3A, GSK3B, GSTA2, HADHA, HCN3, HGD, HK1, HLA-A, HMGCR, HPRT1, HRH1, HRH2, HRH3, HRH4, HSD11B2, HSD17B6, HSPA1B, HSPA2, HSPA4, HSPA5, HSPA6, HTR1A, HTR1B, HTR1D, HTR1E, HTR1F, HTR2A, HTR2B, HTR2C, HTR3A, HTR3B, HTR3C, HTR3D, HTR3E, HTR4, HTR5A, HTR6, HTR7, IL2RA, IL2RB, INS, INSR, KCNA1, KCNA10, KCNA2, KCNA3, KCNA4, KCNA5, KCNA6, KCNA7, KCNAB1, KCNAB2, KCNAB3, KCNB1, KCNB2, KCNC1, KCNC2, KCNC3, KCNC4, KCND1, KCND2, KCND3, KCNE1, KCNE2, KCNE3, KCNE4, KCNE5, KCNF1, KCNG1, KCNG2, KCNG3, KCNG4, KCNH1, KCNH2, KCNH3, KCNH4, KCNH5, KCNH6, KCNH7, KCNH8, KCNJ1, KCNJ10, KCNJ11, KCNJ12, KCNJ13, KCNJ14, KCNJ15, KCNJ16, KCNJ2, KCNJ3, KCNJ4, KCNJ5, KCNJ6, KCNJ8, KCNJ9, KCNK1, KCNK10, KCNK12, KCNK13, KCNK15, KCNK16, KCNK17, KCNK18, KCNK2, KCNK3, KCNK4, KCNK5, KCNK6, KCNK7, KCNK9, KCNMA1, KCNMB1, KCNMB2, KCNMB3, KCNMB4, KCNN1, KCNN2, KCNN3, KCNN4, KCNQ1, KCNQ2, KCNQ3, KCNQ4, KCNQ5, KCNS1, KCNS2, KCNS3, KCNT2, KCNV1, KCNV2, KCTD11, KIT, LAP3, LCK, LCT, LEFTY2, LRP1, LRP10, LRP11, LRP12, LRP2, LRP3, LRP4, LRP5, LRP6, LRP8, LTA4H, MAN2A1, MAN2B1, MANEA, MAOA, MAOB, MAP2K1, MAP2K2, MAP2K3, MAP2K4, MAP2K5, MAP2K6, MAP2K7, MAPK1, MAPK10, MAPK11, MAPK12, MAPK13, MAPK14, MAPK15, MAPK3, MAPK4, MAPK6, MAPK7, MAPK8, MAPK9, MED1, MGAM, MIF, MME, MT-ATP6, MT-ND1, MTHFR, MTR, NAGLU, NAT1, NAT2, NGFR, NOS2, NPR1, NR1I3, NR3C1, NR3C2, NT5E, NTRK1, OPRD1, OPRK1, OPRL1, OPRM1, ORM1, PAH, PAQR5, PARP1, PDCD1, PDCD10, PDCD11, PDCD2, PDCD4, PDCD5, PDCD6, PDCD7, PDE4A, PDE4B, PDE4C, PDE4D, PDGFRA, PDGFRB, PFKP, PGR, PIK3C3, PKM, PLA2G1B, PLCB1, PLCL1, PLK4, POLB, POLG, PPARA, PPAT, PRKCA, PRKCB, PRKCD, PRKCE, PRKCG, PRKCH, PRKCI, PRKCQ, PRKCZ, PRKD1, PRKD3, PROC, PTAFR, PTGER3, PTGFR, PTGS1, PTGS2, PYGL, RARA, ROPN1B, RXRB, SAFB, SAFB2, SCN10A, SCN11A, SCN1A, SCN1B, SCN2A, SCN2B, SCN3A, SCN3B, SCN4A, SCN5A, SCN7A, SCN8A, SCN9A, SCNN1A, SDS, SERPINA6, SI, SIGMAR1, SLC12A1, SLC12A2, SLC12A3, SLC14A2, SLC1A2, SLC22A6, SLC25A6, SLC2A4, SLC6A1, SLC6A2, SLC6A3, SLC6A4, SNCA, SOD1, SRA1, SRD5A1, SREBF1, STK10, STK17A, TAT, TCF12, TCF19, TCF20, TCF21, TCF23, TCF24, TCF25, TCF3, TCF4, TGFB1, TGFB3, TH, TOP1, TOP2A, TP53, TPH1, TPMT, TRAF1, TRAF2, TRAF3, TRAF4, TRAF5, TRAF6, TRAF7, TREH, TSPO, TTR, TXNRD1, TYMP, TYMS, UGT1A1, UQCRC2, XPNPEP1

Column: oncotarget-05-3697-s002.xlsx-ADPR-Adverse_drug_events-related_genes
Caption: its substrate protein. In total, we collected 173,460 non-redundant phosphorylation sites in 18,610 proteins (**Supplementary Table S2**)
Genes (441): AANAT, ABAT, ABCB1, ABCB11, ABCC2, ABCG2, ABL1, ACADSB, ACE, ACE2, ACHE, ACO2, ADA, ADCY1, ADH4, ADK, ADRA1A, ADRA1B, ADRA1D, ADRA2A, ADRB1, ADRB2, ADRB3, ADSS2, AGT, AGTR1, AGTR2, AHCY, AHR, AIFM1, ALAS2, ALB, ALDH1A3, ALDH3A1, ALOX12, ALOX12B, ALOX5, ALPL, ANPEP, ANXA1, APOB, APOE, APP, AR, AREG, ARG1, ASS1, ATN1, ATP1A1, ATP1A2, ATP1A3, ATP1A4, ATP2A1, ATP2A2, ATP2A3, ATP2B1, ATP5F1D, AVEN, BCHE, BHMT, CA1, CA12, CA14, CA2, CA4, CA6, CA8, CA9, CACNA1C, CACNA1D, CACNA1F, CACNA1G, CACNA1H, CACNA1I, CACNA1S, CACNB2, CALM1, CALML3, CASP3, CBS, CCKAR, CCKBR, CELA1, CES1, CHRM1, CHRM2, CHRM3, CHRM4, CHRM5, CLDN5, COL1A1, COMT, CPN1, CPS1, CPT1A, CRABP1, CRYAB, CSK, CTSB, CTSG, CTSL, CTTN, CYB5R3, CYP11A1, CYP11B1, CYP19A1, CYP1A1, CYP1A2, CYP2C19, CYP2C8, CYP2C9, CYP2E1, CYP3A4, CYP3A5, DCK, DDC, DHFR, DPP6, DRD1, DRD2, DRD3, DRD4, DRD5, EFNB2, EGF, EHHADH, ENPEP, EPHA1, EPHA6, EPHB1, EPHB4, ESR1, ESR2, ESRRA, ESRRB, ESRRG, FDPS, FGFR1, FGFR2, FGFR3, FGFR4, FKBP1A, FLT3, FYN, GAA, GABRA1, GABRA2, GABRA3, GABRA4, GABRA6, GABRB1, GABRB2, GABRB3, GABRD, GABRG1, GABRG2, GABRG3, GAK, GGT1, GLA, GLUD1, GOT1, GRIA1, GRIN1, GRIN2A, GRIN2B, GRIN2C, GRIN2D, GRIN3A, GRIN3B, GSDME, GSK3A, GSK3B, GSTA2, HADHA, HCN3, HGD, HK1, HLA-A, HMGCR, HPRT1, HRH2, HRH3, HRH4, HSD11B2, HSPA1B, HSPA2, HSPA4, HSPA5, HSPA6, HTR1A, HTR1B, HTR1D, HTR1E, HTR1F, HTR2A, HTR2B, HTR2C, HTR3A, HTR4, HTR6, HTR7, IL2RA, IL2RB, INS, INSR, KCNA1, KCNA10, KCNA2, KCNA3, KCNA4, KCNA5, KCNAB1, KCNAB2, KCNAB3, KCNB1, KCNB2, KCNC1, KCNC3, KCND1, KCND2, KCND3, KCNE1, KCNE2, KCNE3, KCNE4, KCNF1, KCNG1, KCNG2, KCNG3, KCNG4, KCNH1, KCNH2, KCNH5, KCNH7, KCNJ1, KCNJ10, KCNJ11, KCNJ12, KCNJ15, KCNJ16, KCNJ2, KCNJ3, KCNJ4, KCNJ5, KCNJ6, KCNJ8, KCNJ9, KCNK1, KCNK10, KCNK15, KCNK18, KCNK3, KCNK4, KCNK5, KCNK9, KCNMA1, KCNMB1, KCNN1, KCNN2, KCNN4, KCNQ1, KCNQ2, KCNQ3, KCNQ4, KCNQ5, KCNS3, KCNV1, KCNV2, KCTD11, KIT, LAP3, LCK, LCT, LEFTY2, LRP1, LRP10, LRP11, LRP12, LRP2, LRP3, LRP4, LRP5, LRP6, LRP8, LTA4H, MAN2B1, MAOA, MAOB, MAP2K1, MAP2K2, MAP2K3, MAP2K4, MAP2K5, MAP2K6, MAP2K7, MAPK1, MAPK10, MAPK11, MAPK12, MAPK13, MAPK14, MAPK15, MAPK3, MAPK4, MAPK6, MAPK7, MAPK8, MAPK9, MED1, MGAM, MIF, MME, MT-ATP6, MTHFR, MTR, NAT1, NGFR, NOS2, NPR1, NR1I3, NR3C1, NR3C2, NT5E, NTRK1, OPRD1, OPRK1, OPRL1, OPRM1, ORM1, PAH, PARP1, PDCD1, PDCD10, PDCD11, PDCD2, PDCD4, PDCD5, PDCD6, PDCD7, PDE4A, PDE4B, PDE4D, PDGFRA, PDGFRB, PFKP, PGR, PIK3C3, PKM, PLA2G1B, PLCB1, PLK4, POLB, POLG, PPARA, PPAT, PRKCA, PRKCB, PRKCD, PRKCE, PRKCG, PRKCH, PRKCI, PRKCQ, PRKCZ, PRKD1, PRKD3, PROC, PTAFR, PTGER3, PTGFR, PTGS1, PTGS2, PYGL, RARA, ROPN1B, RXRB, SAFB, SAFB2, SCN10A, SCN1A, SCN1B, SCN2A, SCN2B, SCN3A, SCN3B, SCN4A, SCN5A, SCN8A, SCN9A, SCNN1A, SI, SIGMAR1, SLC12A1, SLC12A2, SLC12A3, SLC14A2, SLC1A2, SLC22A6, SLC25A6, SLC2A4, SLC6A1, SLC6A2, SLC6A3, SLC6A4, SNCA, SOD1, SRA1, SREBF1, STK17A, TAT, TCF12, TCF19, TCF20, TCF21, TCF23, TCF24, TCF25, TCF3, TCF4, TGFB1, TGFB3, TH, TOP1, TOP2A, TP53, TPH1, TRAF1, TRAF2, TRAF3, TRAF4, TRAF5, TRAF6, TRAF7, TSPO, TTR, TXNRD1, TYMS, UGT1A1, UQCRC2, XPNPEP1

Column: oncotarget-05-3697-s002.xlsx-ADPR-Adverse_drug_events-related_genes_1
Caption: its substrate protein. In total, we collected 173,460 non-redundant phosphorylation sites in 18,610 proteins (**Supplementary Table S2**)
Genes (159): ABCB1, ABCG2, ABL1, ACE, ADRB1, ADRB2, AGTR1, AHR, ALOX5, ANXA1, APOE, APP, AQP2, AR, ATN1, ATP1A1, ATP2A2, AVEN, CA9, CACNA1C, CACNA1H, CACNB2, CALM1, CASP3, CHRM2, CRAT, CRYAB, CSK, CTTN, CYP19A1, CYP3A4, DCK, EPHB1, ESR1, ESR2, FGFR1, FGFR2, FGFR3, FGFR4, FLT3, FYN, GRIA1, GRIN1, GRIN2A, GRIN2B, GSK3A, GSK3B, HLA-A, HRH1, HSPA2, IL2RA, IL2RB, INSR, KCNA3, KCNA4, KCNA5, KCNAB2, KCNB1, KCNC4, KCND2, KCNE3, KCNH2, KCNJ1, KCNJ13, KCNJ2, KCNJ3, KCNJ4, KCNK3, KCNK9, KCNMA1, KCNN2, KCNQ1, KIT, LCK, LRP1, LRP6, MAOA, MAP2K1, MAP2K2, MAP2K3, MAP2K4, MAP2K5, MAP2K6, MAP2K7, MAPK1, MAPK10, MAPK11, MAPK12, MAPK13, MAPK14, MAPK15, MAPK3, MAPK6, MAPK7, MAPK8, MAPK9, MED1, MME, NGFR, NOS2, NPR1, NR1I3, NR3C1, NTRK1, OPRD1, OPRM1, PAH, PARP1, PDCD10, PDCD2, PDCD4, PDCD5, PDE4A, PDE4B, PDE4C, PDE4D, PDGFRA, PDGFRB, PGR, PIK3C3, PKM, PLCB1, PLK4, PPARA, PRKCA, PRKCB, PRKCD, PRKCE, PRKCG, PRKCH, PRKCI, PRKCQ, PRKCZ, PRKD1, PRKD3, RARA, SAFB2, SCN5A, SLC12A1, SLC12A2, SLC12A3, SLC2A4, SLC6A2, SLC6A4, SNCA, SOD1, SRA1, SREBF1, STK10, STK17A, TCF3, TCF4, TH, TOP1, TOP2A, TP53, TRAF2, TRAF4, TYMS

Column: oncotarget-05-3697-s002.xlsx-ADPR-Adverse_drug_events-related_genes_2
Caption: its substrate protein. In total, we collected 173,460 non-redundant phosphorylation sites in 18,610 proteins (**Supplementary Table S2**)
Genes (122): AANAT, ABL1, ADA, AGT, AHR, APOB, APP, AR, CACNA1C, CACNA1S, CALML3, CASP3, CELA1, CRYAB, CSK, CTSB, CTSG, CTSL, CTTN, DRD2, EFNB2, EGF, EPHA1, EPHB1, EPHB4, ESR1, ESR2, ESRRA, ESRRG, FGFR1, FGFR2, FGFR3, FGFR4, FKBP1A, FYN, GRIN1, GRIN2A, GRIN2B, GRIN3A, GSK3A, GSK3B, HLA-A, HPRT1, IL2RA, INS, INSR, KCNA2, KCNA4, KCNAB1, KCNAB2, KCND2, KCNH2, KCNJ10, KCNJ15, KCNJ16, KCNJ3, KCNJ5, KCNJ6, KCNQ2, KCNQ3, KCTD11, KIT, LCK, LRP1, LRP2, MAP2K1, MAP2K2, MAP2K3, MAP2K4, MAP2K5, MAP2K6, MAP2K7, MAPK1, MAPK11, MAPK14, MAPK3, MAPK6, MAPK8, MAPK9, NGFR, NPR1, NR1I3, NR3C1, NTRK1, PARP1, PDCD1, PDCD4, PDCD6, PDGFRA, PDGFRB, PGR, PLCB1, PLK4, PPARA, PRKCA, PRKCB, PRKCD, PRKCE, PRKCG, PRKCH, PRKCI, PRKCQ, PRKCZ, PRKD1, PRKD3, PROC, RARA, RXRB, SAFB, SOD1, TCF12, TCF3, TCF4, TGFB3, TP53, TRAF1, TRAF2, TRAF3, TRAF5, TRAF6, TTR, UQCRC2
